Paper: PMC6556335
Source: Rummagene, which extracts columns of genes from supplementary tables. Genes are given as human symbols even where the study used another organism, and not in the table's order.

Column: OMCL2019-4727283.nxml--Target
Caption: changes are associated with typical genes or proteins involved in cardiovascular damage or repair (**Table 1**)  Genes regulated by miR-210 in the CVD modelAPCBNIP3CASP8AP2CtgfDapk1E2F3EFNA3HGFHOXA9ISCUMKP1PDK1Ptp1bROD1RUNX3SPRED2VEGF
Genes (14): BNIP3, HOXA9, ISCU, APC, CASP8AP2, DUSP1, E2F3, PDK1, VEGFA, SPRED2, EFNA3, HGF, PTBP3, RUNX3
